Paper: PMC5877568
Gene lists read by software from the paper's tables and supplementary files (Rummagene). Names were converted to human gene symbols, whatever the organism studied; row order is not kept.

Column: ijms-19-00707.nxml--Unnamed_0
Caption: MSC, and negative for at least two hematopoietic cell markers (CD34, CD45) (Figure 2; **Table 3**)  Ratios of mean fluorescent intensity for cluster of differentiation (CD) antigens on primary cell lines derived from OS samples (OSDC) and from bone marrow (MSC)CD34CD45CD44CD73CD90CD105
Genes (5): PTPRC THY1 NT5E CD44 CD34
